Paper: PMC9644345
Source: Rummagene, which extracts columns of genes from supplementary tables. Genes are given as human symbols even where the study used another organism, and not in the table's order.

Column: NIHMS1831963-supplement-2.xlsx-UP_Lipid__Signa-UP_Lipid_Signaling
Caption: < 0.05 revealed 2,022 upregulated and 1,288 downregulated genes in instructed ESCs (Figures 1B; **Table S1**)
Genes (75): BASP1, FGD5, ADAMTS10, PRKAR2B, RARG, ARAP3, LRP2, OPTN, ARL4C, INSIG1, POU3F1, FABP5, MSMO1, RAB25, KCNK1, SYT13, ADCY6, SMO, PTPRU, KRT18, DUSP5, WNT8A, SPRY1, WIPF3, MDFI, PLCG2, SLC39A10, OTX2, TEAD2, SCARB1, PLXNB1, TRIB2, CGN, ACACA, SOX4, ARHGEF19, IRS2, PFKL, PBX1, PCDH1, FGF5, EPHA1, SKIL, RAPGEF5, CD47, BCAR1, SNCA, ALDH9A1, IGFBP4, PTCH1, PDE2A, FZD2, HAS2, NR2F6, MPP3, TSPAN4, CHD7, PCSK9, SPRED1, GJA1, NR3C1, CACNG7, FOXO4, SALL2, CNKSR1, SUCLG2, FOXJ1, NR6A1, SV2A, DNMT3B, PRKCB, DNMT3A, PITX2, IGFBP3, NCS1
